Paper: PMC12043743
Gene lists read by software from the paper's tables and supplementary files (Rummagene). Names were converted to human gene symbols, whatever the organism studied; row order is not kept.

Column: 438_2025_Article_2252.nxml-Table_1-Genes
Genes (6): BMI1, CDK5, IL1RN, PDP1, TP53, UCN
